Paper: PMC7513917
Source: Rummagene, which extracts columns of genes from supplementary tables. Genes are given as human symbols even where the study used another organism, and not in the table's order.

Column: mmc1.docx-0-Gene_name
Genes (7): CCL2, CD200, CX3CL1, GFAP, IL10, IL4, IL6
